Source: Rummagene, which extracts columns of genes from supplementary tables. Genes are given as human symbols even where the study used another organism, and not in the table's order.

Genes (19): FAM20A, AMBN, LAMB3, KLK4, SLC24A4, ENAM, WDR72, GPR68, SP6, ITGB6, COL17A1, DLX3, MMP20, AMTN, ODAPH, AMELX, ACP4, SACK1H, RELT
Column: sj-docx-1-jdr-10.1177_00220345231203694.docx-0-Gene_Symbol
Caption: sj-docx-1-jdr-10.1177_00220345231203694 – Supplemental material for Novel Ameloblastin Variants, Contrasting Amelogenesis Imperfecta Phenotypes  Click here for additional data file

Paper: PMC10734210
